Paper: PMC10944511
Source: Rummagene, which extracts columns of genes from supplementary tables. Genes are given as human symbols even where the study used another organism, and not in the table's order.

Column: 41467_2024_46572_MOESM5_ESM.xlsx-Sheet3-GENE
Genes (189): ACADS, ACAT2, ACHE, ACOT1, ADAD1, ADH7, AGXT, AK2, ALDH1A2, ALDH1L2, ALDH3A2, ALDOC, APRT, AQP5, ATP10B, ATP10D, ATP2B1, ATP4B, ATP6V0A2, ATP6V1D, ATP6V1H, ATP7A, ATP8B2, ATP9B, B3GALT4, BAAT, BPNT2, CA1, CA2, CA8, CACNB1, CACNB3, CERKL, CERS3, CERS6, CES2, CHRNA9, CHRND, CHST11, CHST9, CKMT1A, CLC, CNP, CPOX, CRYL1, CYP4F8, CYP7B1, DCXR, DGAT1, DHODH, DLST, DPYSL3, EBP, ELOVL5, FAAH, FAH, FLVCR1, FPGT, FTCD, FUT6, GABRA4, GGT6, GGT7, GLB1, GLRX2, GLS, GLT6D1, GLTP, GNPTAB, GRHPR, GRIA3, GSR, GSTA3, GSTCD, GSTM1, HACL1, HCCS, HLCS, HMBS, HS3ST2, HSD17B11, HSDL1, HSDL2, HTR3A, IDH3B, IDI1, IP6K3, ISCA2, KCNA6, KCNC3, KCND2, KCNG4, KCNJ6, KCNK17, KCNN4, KCTD20, KDSR, LCTL, LTA4H, MAN1A2, MAN1B1, MGLL, MMAA, MOCOS, MT-ATP8, NAGA, NAGS, NDST3, NDUFA13, NDUFS3, NDUFV1, NEU1, NOX3, NPC1, NQO2, NT5DC1, NUDT1, NUDT5, PCBD1, PCYOX1L, PDE6B, PDHA1, PIGB, PIGF, PKD2L1, PKLR, PLA2G15, PLA2G4C, PLPPR2, PLPPR5, PNPLA3, PNPLA7, PON2, PPCDC, PTGES3, RDH11, SATL1, SDHA, SEPHS2, SLC10A1, SLC1A4, SLC1A5, SLC22A24, SLC23A3, SLC24A3, SLC25A26, SLC25A4, SLC25A51, SLC26A11, SLC26A4, SLC29A3, SLC2A5, SLC34A2, SLC35A1, SLC36A1, SLC39A1, SLC39A5, SLC43A3, SLC45A1, SLC45A4, SLC5A5, SLC5A8, SLC7A7, SLC8A2, SLCO1A2, SOAT2, ST3GAL5, ST6GAL1, ST8SIA2, STARD7, SULT1C2, SULT6B1, SV2B, SV2C, TCN1, TECR, TPCN1, TRPA1, TRPM4, TST, TYR, UEVLD, UGT2A2, UGT2B10, UGT2B11, UPP2, UQCR10, UST, WWOX
